Source: Rummagene, which extracts columns of genes from supplementary tables. Genes are given as human symbols even where the study used another organism, and not in the table's order.

Genes (9): YTHDF2, YTHDF1, METTL14, ALKBH5, METTL3, YTHDC1, FTO, IGF2BP2, IGF2BP1
Column: jin-2023-0015-0001-534162.nxml--m6A_effector_proteins
Caption: in immune pathophysiology indicate new targets and directions for immunotherapies, with tremendous therapeutic potential (**Table 1**)  Changes and biological outcomes of m6A effector proteins in innate immune cells-mediated inflammatory diseasesMETTL3METTL14FTOALKBH5YTHDF2YTHDC1IGF2BP2METTL3 and METTL14YTHDF1IGF2BP1

Paper: PMC10673353
